Paper: PMC13715424
Gene lists read by software from the paper's tables and supplementary files (Rummagene). Names were converted to human gene symbols, whatever the organism studied; row order is not kept.

Column: mmc1.pdf-17-Accession_key
Genes (16): ABCB11, ABCB4, ACACA, ACACB, ACTA2, ADGRE1, AIM2, AKT1, AOC3, APOA1, APOA5, APOC2, APOC3, ATF4, ATF6, CASP1

Column: mmc1.pdf-18-Accession_key
Genes (18): CASP3, CASP6, CASP7, CASP8, CCL2, CCL20, CCL5, CCR1, CCR2, CCR5, CD14, CD163, CD36, CD68, CD86, CHUK, COL1A1, COL1A2

Column: mmc1.pdf-18-Gene_name
Genes (14): CASP3, CASP6, CASP7, CASP8, CCR1, CCR2, CCR5, CD14, CD163, CD36, CD68, CD86, COL1A1, COL1A2

Column: mmc1.pdf-19-Accession_key
Genes (13): COL16A1, COL3A1, COL4A1, COL5A1, COL5A2, COL5A3, COL6A1, COL6A2, COL6A3, CPT1A, CPXM1, CTSK, CYP7A1

Column: mmc1.pdf-19-Gene_name
Genes (12): COL16A1, COL3A1, COL4A1, COL5A1, COL5A2, COL5A3, COL6A1, COL6A2, COL6A3, CPXM1, CTSK, CYP7A1

Column: mmc1.pdf-20-Accession_key
Genes (14): CYP8B1, CYSLTR1, DDIT3, DGAT1, EFEMP1, EIF2AK3, ELK1, ERN1, FASN, FBLN5, FGF19, FGF21, FOS, FOXO1

Column: mmc1.pdf-20-Gene_name
Genes (10): CYP8B1, CYSLTR1, DGAT1, EFEMP1, ELK1, FASN, FGF19, FGF21, FOS, FOXO1

Column: mmc1.pdf-21-Accession_key
Genes (13): G6PC1, GLP1R, GPAT4, GPBAR1, GRB2, GYS2, HMGCR, HMGCS1, HMGCS2, IL18, IL1B, INSR, IRS1

Column: mmc1.pdf-21-Gene_name
Genes (11): GLP1R, GPAT4, GRB2, GYS2, HMGCR, HMGCS1, HMGCS2, IL18, IL1B, INSR, IRS1

Column: mmc1.pdf-22-Accession_key
Genes (14): JUN, KHK, LAMC3, LDLR, LGALS3, LOXL2, LOXL4, LRP1, LTBP2, MAP2K1, MAP3K5, MAPK1, MAPK8, MCAM

Column: mmc1.pdf-22-Gene_name
Genes (9): JUN, KHK, LAMC3, LDLR, LOXL2, LOXL4, LRP1, LTBP2, MAPK1

Column: mmc1.pdf-23-Accession_key
Genes (13): MAP2K2, MMP2, MMP24, MMP9, MRC2, MTOR, NFKB1, NLRC4, NLRP1, NLRP3, NR0B2, NR1H3, NR1H4

Column: mmc1.pdf-24-Accession_key
Genes (13): MAPK11, PCK1, PDGFA, PPARA, PPARD, PPARG, PRKCI, PRKCZ, PYGL, RIPK1, RIPK3, SCARB1, SCD

Column: mmc1.pdf-25-Accession_key
Genes (13): SERPINH1, SLC10A2, SLC22A7, SLC27A5, SLC2A4, SLC51B, SLCO1A2, SMAD2, SMAD3, SMAD4, SQLE, SREBF1, TGFB1

Column: mmc1.pdf-25-Gene_name
Genes (8): SERPINH1, SLC27A5, SLCO1A2, SMAD2, SMAD3, SMAD4, SQLE, SREBF1

Column: mmc1.pdf-26-Accession_key
Genes (13): TGFBR1, THRB, TIMP1, TIMP2, TIMP3, TLR4, TNF, TNFRSF1A, TRAF2, TRAF6, VCAN, VLDLR, XBP1

Column: mmc1.pdf-26-Gene_name
Genes (12): TGFBR1, THRB, TIMP1, TIMP2, TIMP3, TLR4, TNFRSF1A, TRAF2, TRAF6, VCAN, VLDLR, XBP1

Column: mmc1.pdf-48-Ki67
Genes (6): CD4, CD8A, FOXP3, HMGCS1, MRC1, PECAM1
